Gene lists read by software from the paper's tables and supplementary files (Rummagene). Names were converted to human gene symbols, whatever the organism studied; row order is not kept.

Genes (953): CHST12 GINS1 TEX30 CKAP2 IARS1 TCF19 TYMS GNPTAB CCDC28B SDK2 SGO2 HMGB2 CBX5 SH2D1A NDUFA12 SLAMF1 GPRIN3 CDCA2 MPHOSPH9 POC1A CENPN CENPQ UBASH3A REG4 PPIL1 PIMREG STT3B HDGFL3 RNF187 PI4K2B CHEK2 SHMT1 RPLP0 FGFR1 PRKCA ORC6 RFC1 GZMA RUMY1 CD2 ATAD2 CLDND1 TIMD4 SP4 MYBL2 SERPINE2 ANP32B CD69 HPGD CISH KLC2 GPD1L MB21D2 GAPDH MZB1 PGK1 PPP3CC CDK2 PSMG1 DSTN MTHFD1 SNX5 TMEM14A SNRPD1 MLH1 JAM3 UQCC2 ELOVL6 GMNN LRRC45 FAHD2B LZTS1 CXCR6 LIG1 DHX32 SRP72 HAVCR1 IL2RA SHCBP1 DNPH1 STXBP1 DDX11 FAM216A C17orf75 SERPINH1 TRIM47 HAUS1 CDKN2C CDCP1 HOMER2 NT5DC2 NOB1 POLA1 ANXA6 CBR3 CCDC167 AK4 TRAIP TC2N AGFG2 ANLN ID2 EXOSC8 DNMT1 MIS18A SSRP1 HMGCS1 IAH1 CD3G SKA3 CHAF1A ZBTB1 GPR68 FDPS YARS1 SNRNP25 TIMELESS BMAL2 PXMP2 CDC45 CD8B DDIT4 MIF UHRF1 ERCC6L CBLB HROB SREBF2 STAMBPL1 KIF14 CD5 MLLT3 NUP205 NPTX1 ENO2 RAN CCDC74A KIF24 CHD1L FADS2 CDCA4 NPM1 EVL VDAC1 PARPBP OIP5 CCL5 SAPCD2 SMAD3 HIC1 NUDT1 HEG1 DPF3 TCAF2 MRPL51 ZNF22 GMPS CD7 FANCG FBXO5 HACD3 TICRR ACAT2 POLE2 CENPM NDC80 PTDSS1 GOT1 CNOT9 APOO HAVCR2 AKIP1 LRP5 CCNB1IP1 ZC4H2 ZWILCH EIF2AK3 GADD45G NCAPH DSCC1 ASPM RFC3 LDHB SLC25A12 BAG2 DCK ECI2 HOPX POGLUT3 SAMSN1 ST6GALNAC4 STARD9 MOSPD3 MDFIC P4HA2 DNA2 XPNPEP1 POLD2 NUDT6 CDCA5 PALM2AKAP2 AURKB BUB3 TPX2 SKA1 TOP2A CKAP2L ESPL1 HILPDA TADA1 GCAT ASB2 LPAR6 DHRS3 IFI27L1 NDFIP2 SACK1D ALDOC HINT2 SLC25A23 CACNB3 ESCO2 LIF NCAPG RPA3 BLM PDE4A PRPS1 KIF20A RAB33A COX5A CD109 BUB1 PPIL3 ITGB3BP CCL4 KLRC1 F2R ETS1 CYP1A1 ITPRIPL1 RAD51AP1 ARHGAP18 SPIN1 KLRC4-KLRK1 TUBG1 XBP1 ITGB7 CUTA PTPRCAP MPI DTYMK MYO1E RGS9 SNX9 CKAP5 CENPU SPC25 MFHAS1 NEMP1 SLC39A14 ITM2C ANKRD39 SFXN1 MATCAP1 HLTF ECT2 GPX7 PCNA RDH11 RCC1 CSE1L FAM3C BTG3 THEM6 ADGRG5 DDB2 FIRRM PRDX2 MYL6B OCIAD2 PRR11 CDYL2 GGH CRIM1 PFKP PLK4 CTPS1 HMMR CAPN12 ACAA2 RBBP8 CDCA3 STMN1 RCN2 SLX1B CENPI GRAMD1B ADA ARL4C ATP6V0E2 RGS10 ZNF367 NET1 GLO1 GATA3 CDC6 PKN3 DIPK1A TRAF5 GZMK LSM5 LCK PTPN22 GINS4 STAT4 CD38 HADH GOLGA8A GPR55 ACYP1 RFC4 E2F2 CREM SLAMF7 IKZF4 ASIC1 ATP23 SUV39H2 GGCT BLMH CDT1 CCNA2 ZBTB25 ARL6IP1 KAT2B DARS1 SEL1L3 SPOCK2 IL2RB AACS MTFR2 SLA2 RAD51 NOL3 INTS7 PSAT1 IDH2 BDH1 BUB1B VGLL4 PCLAF CHEK1 CDKN1A AHRR MSI2 TAF1B LRR1 CD8A EBP SUV39H1 POLH TTK CD248 SAMD1 FOCAD MYO1C DUSP14 CIP2A ERI1 IGSF9B LAYN TDP1 B3GALT2 TESPA1 CD3E KIF23 SLC27A2 ATP5F1C GPR19 TRAT1 TMEM126A RHOH PCED1B LRP8 UBA2 CHPF NCR3 SNRPF DHCR24 IL17RB NDC1 TUBGCP4 MTHFD2 STAP1 CENPO H2AX GRAP2 TPD52 NME1 SV2A TRAPPC6A MAD2L1 SGO1 MRPL17 NUDCD2 COQ5 CTNNAL1 MZT2A OXCT1 GTSE1 SLFN12L ARPC5L WEE1 MTFP1 GPHRA XPOT EI24 KPNA2 SNRPG PCBD1 PTGIS ACTL6A CDCA8 MRPL39 HEMK1 KNL1 MANF FANCI FGF11 GYPC CCDC74B PAQR4 FAM131C PRPS2 MLLT11 TRAF4 LDHA ZWINT HBEGF NSMF TIPIN SPAG5 DCTPP1 TRIP10 CKS1B CENPE SLC25A10 TMEM97 GALM ERO1A FAM111B OSTC PGAM4 ST6GALNAC6 SPC24 GPR171 XCL1 SPRY1 TMEM107 ZBED2 IQGAP3 PRKACB SEC61G CEP152 HASPIN KRT7 PPP1R14B ARG2 HACE1 TFRC RNASEH2A CEP57 MAL DOCK10 CDKN3 CDK1 CD226 ERMP1 CCNE2 CD40LG MZT1 RAD51C SAE1 GEMIN2 MIMS1 ITGA2 ABCD2 SYCE2 APBB1 IL32 SMYD3 CDC25A CLEC2D NFE2L3 PAICS QPRT IL13 SLFN13 NAP1L4 PARP2 GSTA4 TMPO P4HA1 PHLDA1 E2F8 PRKCH SUMO3 EGFL6 RHNO1 LONP1 GINS3 SHMT2 BOLA3 SFMBT2 TRIP13 PTTG1 DUSP5 CDCA7 UNG IER3IP1 FUT8 KIF15 ANP32E KNTC1 NEIL3 N4BP2 FBXO2 MMD FPGS COMMD7 PTGER2 CAND1 NCAPD2 EGR2 NLRC3 PDE4D POLQ LAPTM4B TRAF1 BCL2 TMEM200A CYP51A1 FDFT1 NME7 CDC25C GFI1 HTATSF1 PLPP1 NUSAP1 CD27 MDH1 EID1 C12orf75 MICOS10-NBL1 SYTL2 PNP STYK1 SPDL1 METTL5 DNAJC9 MCM7 EGLN3 GPI BCAS4 MCM4 SLC7A5 KIF4A BIVM MUC1 HELLS ERBB3 KIF11 EZH2 MCUB CDKN2A PRKX PHGDH ZNF395 ACSL6 RACGAP1 OSBPL3 NAE1 SUSD3 DONSON SLC1A4 SNTA1 SMC4 CPAP PBK TPGS2 PFDN1 CCNB1 YEATS4 ARHGEF39 INPP4B MSH2 E2F1 SLC16A13 RPL18A EPAS1 ORC1 CCDC107 TRIM46 SLC37A4 NUCB2 MFSD6 NUP37 DHFR THEMIS ATP8B4 SLC7A1 PPFIA4 CBFB SMTN RUMY2 CSF1 PORCN TRIM59 TSEN15 DYNC2I2 LDLR ATPAF1 SYNJ2 IL9R GCHFR TCEA2 SPINDOC RCAN3 CENPA CDK6 AARS1 PLCG1 SLC38A1 RASGRP1 NCALD ATP10A KNSTRN AURKA CHAF1B VEGFB MELK JAKMIP1 PRIM1 SMC2 GPSM2 SLC16A1 PA2G4 FASLG PPA1 BORA STIL GLMN ARHGAP11B RNF157 CXCR3 RAD54L ALG8 SLC2A1 YWHAQ ACADM TRIM69 SLAIN1 NUCKS1 PDE9A HPRT1 LAG3 CLSPN CARD11 PPP5C SLC38A5 SLC25A36 AP1S1 SOCS2 BTLA SLC43A1 PDGFRB MKI67 STX1A GNGT2 ADH5 HSPA13 CD80 INF2 ICOS NSD2 WDR62 RMI2 SLC4A7 SLC39A8 INSIG1 C21orf58 MVK CENPK FASN RFTN1 DBF4 MSMO1 PLK1 WDR76 BARD1 SH2D2A CPOX FADS1 FAM162A SDC4 MRPS15 PDP2 LMNB2 YES1 MCM3 APOBEC3H ZBTB32 POGLUT2 TROAP SKA2 DIAPH3 DTL OLFM2 RPA1 CNPY4 POC1B CD6 CD3D KIF18B PSMD14 TOMM5 HMGB3 RPS27L DUSP4 SQLE TNF CA6 SOS1 TUBA1C PPP1R16B SIRPG CAMK4 TUBA1B SLC50A1 NMUR1 EDARADD ENOPH1 POLR2H CENPL KIF2A GPR15 CENPH FOXM1 MCM2 DEPDC1B BRIP1 RBL1 SCD BNIP3 FIGNL1 SKAP1 OPTN ARHGAP11A FOXP3 ZNF146 FEN1 RUVBL2 PLEKHF1 TRAM1 KIF20B CCNB2 PKM STARD4 WDHD1 CCND2 HDDC3 ALG5 SUPV3L1 MRPL13 PDE6G ITGA1 TMEM106C AP3M2 SLC39A10 PRC1 HIRIP3 TMEM163 RUMY4 NASP KIF18A MEAK7 PBX4 INTS13 BHLHE40 CDK4 NEK2 CEP55 RRM1 THOP1 FAH DCLRE1A TARP TBC1D31 GPN1 LSM2 CKS2 ERG28 PTMS NECAB3 GOLGA8B CD70 RPTOR CCNG1 NCAPG2 CCNF CDC20 RECQL4 CCR2 MAP4K1 LGALS1 PVRIG RGCC IL12RB2 PHTF2 TM7SF2 PYCR1 MCM8 PCBP4 THOC3 NKG7 HYCC1 IMMT B4GALT2 POLD1 EXO1 ASF1A PDZD11 LAT KCNA3 DHCR7 KLRK1 RRM2 SEC31B MT1E ALDH18A1 KIFC1 TNFRSF11A TUBB LMAN1 NUF2 SLC5A3 ILF2 C3orf18 PIF1 EMP1 ZC3HAV1L MVD NCAPD3 CD52 TMEM256 LRRC20 ACOT7 SAMD3 RPL39L MAPK6 SIGLEC12 NT5M BIRC5 TLCD3A KIF2C DLGAP5 TARS1 NCKIPSD PHF19 KIF22 CCNE1 SATB1 REXO2 ENO1 PRKCQ ACAT1 SLC1A5 MRPL37 PLCXD2 DYNLT2B ATP5MC3 NBL1 NABP2 MNAT1 USP14 ZNF48 UBE2T GNB5 ITK LRRN3 FLT3LG HYLS1 TIMM9 HINT1 GZMB MCM6 LTA DEPDC1 TK1 PPIA E2F7 INCENP PKMYT1 NMT2 RDM1 PTPN7 IGFBP4 CIT MND1 MCM10 SLCO4A1 SLFN5 KCNK5 HJURP ATAD5 IRF4 TCEAL8 GSS LPXN RFC5 WDR54 DUSP16 MASTL RAP2A CCR5 EME1 CENPF CDC7 CCL3 DPP4 BYSL TPI1 HMGA1 STK39 LRRC8C IFNG CCR8 TTF2 AFAP1L2 AK3 VRK1 GINS2 RRAS2 CD96 TSPAN5 APOBEC3D ITM2A SIT1 CSF2 UBE2C DLG3 PDXP
Column: 262_2026_4422_MOESM2_ESM.xlsx-Table_S2-Table_S2_The_identification_of_CIK_expansion-induced_genes_CIK-EIGs

Paper: PMC13212826
